Paper: PMC11947280
Gene lists read by software from the paper's tables and supplementary files (Rummagene). Names were converted to human gene symbols, whatever the organism studied; row order is not kept.

Column: 41598_2025_94353_MOESM1_ESM.pdf-0-Channel_N
Genes (20): C7, C5, C3, C4A, POLR3G, C6, PLAC8, POLR3F, C9, SUPT20H, CD82, MIEN1, POLR3E, NUCLEOLIN, BBS9, CKLF, C2, TBL1XR1, POLR3H, C12orf57
